Gene lists read by software from the paper's tables and supplementary files (Rummagene). Names were converted to human gene symbols, whatever the organism studied; row order is not kept.

Genes (15): PODXL, GP6, VEGFC, MSN, PLCG2, FLT4, SYK, LYVE1, EZR, RDX, LGALS8, CLEC1B, CCL21, SELP, PROX1
Column: 13000_2024_Article_1540.nxml-Table_4-Protein

Paper: PMC11344317
